Paper: PMC7149937
Gene lists read by software from the paper's tables and supplementary files (Rummagene). Names were converted to human gene symbols, whatever the organism studied; row order is not kept.

Column: 13395_2020_227_MOESM4_ESM.xlsx-Sheet1-Human_Ensembl_gene_ID
Caption: Additional file 4: Table S3. Intersection of misregulated genes in models with FSHD patients
Genes (8): FOS, MYH3, TNC, HBA1, CDKN1A, TNFRSF12A, S100A6, PFKFB3

Column: 13395_2020_227_MOESM4_ESM.xlsx-Sheet1-Human_gene_name
Caption: Additional file 4: Table S3. Intersection of misregulated genes in models with FSHD patients
Genes (9): PFKFB3, FOS, CDKN1A, MUSTN1, MYH3, TNFRSF12A, S100A6, HBA1, TNC
